Gene lists read by software from the paper's tables and supplementary files (Rummagene). Names were converted to human gene symbols, whatever the organism studied; row order is not kept.

Genes (6): C2, C3, C5, C7, C9, HMX1
Column: jm3c02190_si_018.pdf-19-Atom

Paper: PMC10895679
